Paper: PMC9393076
Source: Rummagene, which extracts columns of genes from supplementary tables. Genes are given as human symbols even where the study used another organism, and not in the table's order.

Column: CTM2-12-e983-s002.xlsx-target_mRNA_of_miR-145-ABCC1
Caption: Supporting Information  Click here for additional data file
Genes (161): MYL12A, EFNA1, DLGAP1, PXN, HOMER2, PPP3CA, FZD4, COL6A5, SEMA6A, CCND2, DDC, ELMO1, PDCD4, STAM, SMAD5, SLC8A3, EPN1, KCNJ6, FLNB, TAT, CTNNBIP1, FLT1, LRAT, CAMK1D, CREB3L2, RPS6KB1, CAV2, HTR2A, SMAD3, SSH2, ABLIM2, TPM3, PSD3, PLCE1, TPM4, NR4A2, RAB5C, BCR, WNT2B, APAF1, ACVR2A, DNMT3B, NTN4, ATF1, SRGAP1, ARF6, RASA1, RAB11FIP4, DUSP6, ARAP2, CAMKK1, CACNB1, CDK6, MAP4K4, MAGI2, YWHAG, EPS15, BNIP3, SMAD2, ITPR2, RPS6KA6, CACNA1D, MYCN, YES1, RASSF5, ALDH1A3, ANGPT2, PRKD3, CCNG2, SLC25A31, MAP4K2, KLF4, DAB2, PPP3R2, ABL2, PTGFR, ADI1, SS18, TBPL1, CRTC1, ELK4, CRKL, KDM6A, CAMK2D, FZD7, CD40, KCNK9, SMAD1, EIF4B, IRS1, TFRC, ERG, KCNJ12, FOXO1, ACTB, FLI1, STIM2, SRGAP2, PPM1A, PRKD2, SERPINE1, CDK14, FGF5, PLA2G4A, GABARAPL1, MAP3K13, SEMA3A, ARPC5, PDGFD, DLG4, RASA2, HOXA9, DAGLA, MAP3K1, VANGL1, SLC1A2, SMAD4, EXOC2, BCAT1, EPHA6, PBX3, ITGB8, NRAS, MAP3K11, APPL1, GCLM, CAPZB, TGFB2, GRIK4, TLN2, GABARAPL2, PPM1D, EFNA3, FGF10, ZFYVE9, HHEX, AP2B1, RCAN1, TRPC6, TGFBR2, ORC2, ACVR1B, PALS1, ACTG1, EEA1, EPHA4, CDC14B, SIX4, ERBB3, BTD, MAP3K3, SENP2, SHH, TAOK1, BIRC2, SCARB1, SKP1, FGF14, MDM2, RAPGEF2, P2RX7
